Paper: PMC8283811 (part 4 of 4)
Source: Rummagene, which extracts columns of genes from supplementary tables. Genes are given as human symbols even where the study used another organism, and not in the table's order.

Column: Table_1.xlsx-RI_MATS_JC-geneSymbol
Caption: of alternative splicing in T24 U11-KI and T24 U11-KO cell lines are presented in **Supplementary Materials**  Click here for additional data file
Genes (1875): AAAS AACS AAMP AASS ABCA2 ABCA7 ABCB6 ABCB8 ABCC10 ABCC5 ABCD4 ABCF3 ABHD11 ABHD14A-ACY1 ABHD14B ABHD16A ABL2 ABTB1 ACAA1 ACAD11 ACAD8 ACAD9 ACADVL ACBD4 ACCS ACD ACP2 ACP6 ACTB ACTG1 ACTR10 ACTR1B ACTR3 ACY1 ADA ADAM32 ADAMTS7 ADARB1 ADCK5 ADCY6 ADD1 ADGRE5 ADM AFTPH AHCY AKAP8L AKNA AKR1B1 AKT1 AKT2 ALAD ALDH16A1 ALDH3A2 ALKBH6 ALPK1 ALS2CL AMBRA1 AMD1 AMDHD2 AMT ANAPC5 ANK3 ANKHD1-EIF4EBP3 ANKRD11 ANKRD13B ANKRD13D ANKRD28 ANKRD36B ANKRD52 ANKRD54 ANKS3 ANKZF1 ANO9 ANXA4 ANXA5 ANXA6 AP1G1 AP1G2 AP3D1 AP5Z1 APBB1 APBB3 APC2 APEH APEX1 APOL3 AQR ARAP1 ARAP3 ARF1 ARF5 ARFRP1 ARHGAP21 ARHGAP23 ARHGAP26 ARHGAP27 ARHGAP32 ARHGAP4 ARHGAP45 ARHGDIA ARHGEF1 ARHGEF40 ARID5A ARL16 ARL6IP4 ARL8A ARMC10 ARPC3 ARRDC1 ARRDC2 ASAH1 ASCC2 ASL ASPSCR1 ASTE1 ASXL1 ATAD3B ATAT1 ATF3 ATG13 ATG16L1 ATG16L2 ATG4B ATG4D ATG9A ATP11A ATP13A1 ATP13A2 ATP2A3 ATP5F1D ATP5MC1 ATP6AP2 ATP6V0B ATPAF2 ATRIP ATRX ATXN2L AUP1 AXIN1 B2M B4GALNT1 B4GALNT4 B4GALT3 B9D1 BAP1 BAX BAZ2A BBS1 BBS2 BCKDHA BCKDK BCL2L11 BCLAF1 BCS1L BDH2 BECN1 BHLHE40 BIRC2 BIRC5 BLTP2 BLVRB BMAL1 BMI1 BPHL BRAF BRAT1 BRD2 BRF1 BRMS1 BRPF1 BSDC1 BTBD3 BTF3 BTN3A1 BTN3A2 BTN3A3 BUD23 C14orf93 C1D C1orf159 C1orf174 C1orf35 C21orf58 C2CD2L C8orf58 C9orf72 CACNB3 CAD CALCOCO1 CALM3 CANT1 CAPG CAPN1 CAPN10 CAPN2 CAPRIN2 CARD19 CARD8 CARM1 CARS1 CARS2 CASKIN2 CASP1 CASP2 CATSPER2 CBS CC2D1B CCDC125 CCDC14 CCDC150 CCDC157 CCDC159 CCDC180 CCDC24 CCDC28B CCDC57 CCDC78 CCDC82 CCDC88A CCDC90B CCDC9B CCHCR1 CCNB2 CCNDBP1 CCNK CCNL2 CCPG1 CCS CCT8 CD151 CD164 CD274 CD276 CD46 CD55 CD9 CDC23 CDC37 CDC40 CDC42SE1 CDC45 CDCA2 CDCA3 CDCA5 CDCA7 CDIPT CDK10 CDK11A CDK16 CDK2 CDK20 CDK4 CDK5RAP3 CELSR3 CENATAC CENPT CENPV CENPX CEP131 CEP164 CEP170 CEP192 CEP83 CERS2 CERS4 CERT1 CFAP119 CFAP20 CFAP298 CFAP410 CFAP69 CHCHD5 CHD2 CHD4 CHD6 CHD8 CHD9 CHID1 CHKB CHMP2A CHTF18 CHTOP CIAO1 CIAO3 CIRBP CIZ1 CKAP2L CLCN2 CLCN3 CLCN7 CLEC16A CLK1 CLK2 CLK3 CLK4 CLN3 CLPP CLPTM1L CLTCL1 CLU CLUH CNBP CNOT3 CNPPD1 CNST CNTROB COASY COCH COG4 COL1A1 COL6A3 COL7A1 COL9A3 COMMD3 COMMD4 COMMD7 COMTD1 COP1 COPG1 COPS3 COPS5 COPS6 COQ10A COQ6 COQ8A COQ8B COX4I1 CPLANE1 CPNE1 CPNE3 CPSF1 CPSF7 CPT1B CREB3 CREBZF CRELD1 CRIP2 CSK CSNK1D CSNK1G2 CSNK2A1 CSRP1 CSTPP1 CTC1 CTCF CTDNEP1 CTNNB1 CTPS1 CTSA CTU2 CUEDC1 CUL9 CUTA CWC15 CWC25 CXCL3 CYB5A CYB5D1 CYB5R1 CYB5R5 CYBA CYP4V2 CYTH2 DALRD3 DAP3 DAXX DBN1 DBNL DCAF11 DCAF13 DCAF15 DCTN1 DCTN2 DCUN1D4 DCXR DDAH2 DDB2 DDIT3 DDR1 DDX11 DDX17 DDX23 DDX24 DDX27 DDX39A DDX39B DDX3X DDX41 DDX46 DDX47 DDX5 DDX51 DDX52 DDX55 DECR2 DEDD DEF8 DENND2B DENND4B DENND4C DENND5A DENND6B DEPDC1 DERL2 DERL3 DET1 DGAT1 DGCR2 DGCR8 DGKA DGKZ DHPS DHRS1 DHRS13 DHRS2 DHRS4L2 DHX37 DHX38 DHX57 DHX8 DIABLO DKC1 DLG1 DMKN DMPK DMTN DNAH1 DNAJA3 DNAJB12 DNAJB2 DNAJC11 DNAJC2 DNAJC4 DNASE1 DNHD1 DNM1 DNMT1 DOCK6 DOCK8 DOCK9 DPAGT1 DPF1 DPH1 DPH7 DPM2 DPP3 DPP7 DPP9 DRAP1 DRC12 DRC3 DRC4 DRG2 DSN1 DUS1L DUS3L DVL1 DVL3 DYNC1H1 DYNC1I2 DYNC1LI1 DYNLL1 DZIP3 E2F4 E4F1 ECH1 ECHDC2 ECI2 ECM1 ECSIT EDC4 EED EEF1A1 EEF1D EEF2KMT EFEMP1 EFEMP2 EFNA1 EFTUD2 EGFL8 EGLN2 EHMT1 EIF1 EIF2A EIF2B4 EIF2B5 EIF3B EIF3D EIF3G EIF3M EIF4A1 EIF4A2 EIF4G1 EIF4G2 EIF5A EIF6 ELAC2 ELMO2 ELMOD3 ELOB ELOVL1 ELP5 EMD EME1 EME2 EMG1 EML2 EML3 ENDOV ENO2 ENOSF1 EOGT EPB41L2 EPN2 EPS8L2 ERBB2 ERCC2 ERCC3 ESYT1 ETHE1 ETV4 EWSR1 EXOC7 EXOSC10 EXOSC2 EXOSC8 EXOSC9 EZH2 F11R FADS3 FAHD2A FAHD2B FAM133B FAM135A FAM219B FAM241B FAM3A FAM50A FANCI FANK1 FARSA FASTK FBF1 FBL FBXL6 FBXO27 FBXO7 FBXO9 FBXW7 FCGRT FCHSD1 FCSK FDX2 FGFR1 FIBP FKBP2 FKRP FLAD1 FLII FLNA FLOT1 FMNL1 FN1 FRMD5 FSAF1 FSTL3 FTH1 FTSJ1 FTSJ3 FUS FXR1 FXYD5 FYCO1 FZD6 FZR1 G6PC3 GADD45B GAK GALE GALK1 GALT GAPDH GAS2L1 GATD1 GATD3 GBA1 GBGT1 GCA GCDH GCH1 GDI2 GET4 GFUS GGA2 GGA3 GGH GIGYF1 GIT1 GLG1 GLYCTK GLYR1 GMFG GMPPA GMPPB GNAS GNB2 GNB3 GNL3 GNPTG GOLGA2 GOLGA8B GON4L GORASP1 GOSR2 GPAA1 GPAT4 GPATCH2L GPATCH4 GPD2 GPS1 GPS2 GRHL1 GRINA GRK2 GRN GRSF1 GSAP GSDMB GSDMD GSS GSTK1 GSTP1 GSTZ1 GTF2F1 GTF2H2 GTF2H2C GTF2H4 GTF3C1 GTF3C2 GTPBP2 GTPBP3 GTPBP4 GUK1 H2AZ1 H3-3B HACL2 HADH HADHA HAGHL HARS1 HARS2 HAUS5 HAUS7 HAX1 HCFC1R1 HDAC1 HDAC10 HDAC3 HDAC6 HDAC7 HDGF HDLBP HECTD3 HELLS HERC5 HEXA HEXD HGS HID1 HIP1R HIRIP3 HK1 HLA-A HLA-C HLA-F HMBS HMG20B HMGA1 HMGN1 HMGN2 HMGXB3 HNRNPA1 HNRNPC HNRNPH1 HNRNPH3 HNRNPM HNRNPU HOOK2 HPS4 HRAS HSD17B4 HSDL1 HSF1 HSF4 HSP90B1 HSPA9 HSPE1 HSPG2 HSPH1 HTN3 HTRA2 HYOU1 IBTK IDH3A IDH3B IDH3G IDI1 IFFO1 IFI30 IFI44 IFRD2 IFT122 IFT140 IFT172 IFT22 IFT27 IFT43 IFT80 IFT88 IKBKB IL11RA IL12A IL17RC IL1B ILF2 ILF3 ILK ILKAP IMP4 IMPDH2 ING4 INO80E INPPL1 INTS11 INTS3 INTS8 INVS IPO4 IQCK IQGAP3 IRF3 IRF7 IRF9 ISCU ITFG2 ITGA3 ITGA5 ITGB1BP1 ITPRID2 ITSN1 ITSN2 IZUMO4 JAG1 JMJD7-PLA2G4B JMJD8 JTB JUP KATNB1 KAZN KCTD7 KDM2B KDM3A KDM5C KIF22 KIZ KLC2 KLHDC2 KLHDC4 KLHL21 KMT2D KRI1 KRIT1 KRT15 KRT18 KRT8 KRT80 KRTCAP2 KTN1 L3MBTL2 LAMB2 LAMP1 LARGE2 LARP1B LARP4B LAT LCOR LDAH LDLRAP1 LEMD2 LEMD3 LFNG LGALS1 LIG3 LIMD2 LIME1 LIMS2 LIN37 LLGL1 LLGL2 LMF2 LMLN LMNA LOC102724594 LONP1 LPCAT3 LPCAT4 LRCH4 LRRC41 LSR LSS LTA4H LTBR LUC7L LYPLA2 LZTR1 MAD2L2 MAEA MAF1 MAGEA11 MAGED1 MAGOHB MAMDC4 MAN2A2 MAN2B1 MAN2C1 MANBA MANSC1 MAP2K2 MAP2K7 MAP3K12 MAP3K6 MAP3K7 MAP4K2 MAP7D1 MAPK12 MAPK8IP3 MAPKBP1 MAT2A MATR3 MAU2 MBD1 MBD6 MCAM MCM10 MCM3AP MCM7 MCM9 MCOLN1 MCRIP2 MCRS1 MDK MDP1 MECR MED12 MED13L MED15 MED17 MED22 MED23 MED8 MEGF6 MEN1 METTL17 METTL23 METTL25B METTL2B METTL3 METTL4 MFF MFN1 MFSD8 MGAT4B MIB2 MICAL1 MICAL2 MICALL2 MICU2 MIF4GD MIIP MINK1 MITD1 MKNK2 MKRN1 MLF2 MLKL MLST8 MLX MLXIP MMAB MMS19 MMS22L MOB2 MOCS2 MOGS MOK MORF4L1 MOSPD3 MOV10 MPDU1 MPDZ MPHOSPH8 MPPE1 MPV17 MRNIP MROH1 MROH6 MRPL2 MRPL20 MRPL28 MRPL4 MRPL52 MRPL55 MRPS18A MRPS22 MRRF MST1 MSTO1 MT1E MTA1 MTA2 MTCH1 MTF2 MTG1 MTMR11 MTO1 MTX1 MUS81 MUTYH MVD MX1 MXD3 MYBBP1A MYD88 MYL6 MYL6B MYO18A MYO9B MYRF MZF1 NAA10 NAA25 NAA40 NABP2 NACA NADSYN1 NAGA NAGK NAGPA NAPA NAPEPLD NAPRT NARF NARS1 NAT9 NBEAL2 NBPF14 NBPF26 NBPF9 NCAPD2 NCAPG2 NCK1 NCKAP5L NCKIPSD NCLN NCOR2 NDEL1 NDUFA10 NDUFAF7 NDUFB10 NDUFS2 NDUFS3 NDUFS7 NDUFV1 NECAB3 NECAP1 NECAP2 NEDD1 NEIL1 NEK8 NEK9 NELFCD NELFE NEMF NEURL4 NF1 NF2 NFE2L1 NFKBIA NFKBID NGDN NGLY1 NICN1 NIP7 NISCH NIT1 NIT2 NKAPD1 NKIRAS2 NKTR NLK NLRC5 NME3 NME4 NMRAL1 NMRK1 NOL11 NOL3 NOL8 NONO NOP16 NOP2 NOP53 NOP56 NOSIP NPC1 NPEPL1 NPEPPS NPHP1 NPHP3 NPHP4 NPIPA1 NPRL2 NR1H2 NR1H3 NR2C1 NR2C2 NR2C2AP NRBP2 NSD1 NSMAF NSMCE1 NSMF NSUN5 NT5C NT5C3B NT5DC2 NUBP2 NUCB1 NUCLEOLIN NUDT17 NUDT22 NUDT5 NUDT8 NUMA1 NUP160 NUP54 NUP62 NUP85 NUP88 NXF1 OAZ1 OCEL1 OCIAD2 OGFOD2 OGG1 OGT ORC2 ORMDL1 OS9 OSBPL2 OSBPL7 OSCAR OSGEP OSGEPL1 OST4 OTUB1 OTUD5 OVGP1 OXA1L P2RX4 P3H1 P3H3 P4HA2 P4HTM PA2G4 PABIR3 PABPC1 PACS2 PAF1 PAN2 PAPOLG PARP1 PARP9 PAX6 PAXX PBXIP1 PCBP2 PCBP4 PCCB PCK2 PCNX2 PCSK7 PCYT1A PCYT2 PDCD2L PDCD6 PDE4DIP PDGFC PDHB PDLIM4 PDPR PDXDC1 PDZD11 PEAR1 PELP1 PEX1 PFAS PFDN5 PFKL PFKM PGAP1 PGAP2 PGAP3 PGGHG PHAF1 PHB2 PHF1 PHF12 PHF19 PHF20L1 PHGDH PHIP PHKG2 PHLDB1 PHPT1 PI4KA PIAS3 PICK1 PIDD1 PIGA PIGO PIGS PIGT PIGV PIH1D1 PILRB PIN1 PINK1 PIP4P1 PIP5KL1 PISD PITPNM1 PITRM1 PKD1 PKD2 PKN1 PLD2 PLD3 PLEKHA1 PLEKHG3 PLEKHG5 PLEKHH2 PLEKHJ1 PLEKHM2 PLEKHN1 PLK2 PLK3 PLOD3 PLPBP PLPP5 PLSCR1 PLSCR3 PLXNB1 PLXNB2 PLXNB3 PMFBP1 PML PMM1 PNISR PNKP PNP PNPLA6 PNPO PNPT1 PODXL POFUT2 POGZ POLD1 POLE3 POLG POLK POLM POLR1C POLR2G POLR2I POLR3C POLR3GL POMGNT1 POMT1 POMT2 POMZP3 POP5 POR PORCN POT1 POU5F1 PPFIA3 PPIA PPIE PPIL2 PPM1F PPM1M PPME1 PPOX PPP1CA PPP1R12A PPP1R12C PPP1R16A PPP1R35 PPP2R1B PPP2R3B PPP4C PPP5C PQBP1 PRC1 PREB PREX1 PRIM1 PRKAG1 PRKCSH PRMT2 PRMT5 PROSER3 PRP4K PRPF31 PRPF39 PRPF40B PRR11 PRR14 PRR5 PRRC2A PSMA1 PSMA4 PSMB10 PSMB4 PSMB8 PSMC3IP PSMC4 PSMC5 PSMD11 PSMD12 PSMD13 PSMD2 PSMD4 PSMD8 PSME1 PSME2 PSRC1 PTBP1 PTCD3 PTCH1 PTGES2 PTK7 PTMA PTPN18 PTPN21 PTPRF PTPRS PTTG1 PXDN PYCR1 PYCR2 QRICH1 QTRT1 R3HCC1 RAB15 RAB24 RAB26 RAB34 RAB3IP RAB4B RABGGTA RABGGTB RABL6 RACK1 RAD17 RAD23A RAD51D RAD52 RAD54L2 RALGAPA1 RALGDS RAN RANBP1 RANBP3 RANGRF RAPGEF3 RASSF4 RASSF7 RAVER1 RBBP7 RBCK1 RBM25 RBM3 RBM39 RBM45 RBM5 RBM6 RBM8A RBMX RC3H2 RCHY1 REC8 RECQL RELA RELB RELL2 REPS1 RETREG2 REV1 REX1BD RFC5 RFNG RGL2 RGL3 RGP1 RGS12 RGS4 RHBDF1 RHBDF2 RHOC RHOT2 RINL RIOK1 RIOK3 RIPOR1 RLIG1 RMC1 RMND5B RMP64 RNASEH2A RNASEH2C RNF123 RNF126 RNF167 RNF181 RNF207 RNF213 RNF214 RNF215 RNF220 RNF40 RNF44 RNH1 RNPEPL1 ROBO3 ROMO1 RPAIN RPAP1 RPL10 RPL10A RPL11 RPL12 RPL13 RPL13A RPL14 RPL15 RPL17 RPL18 RPL18A RPL19 RPL23 RPL28 RPL3 RPL30 RPL31 RPL37A RPL38 RPL4 RPL7A RPL8 RPL9 RPLP0 RPLP1 RPP21 RPP30 RPRD1A RPS10 RPS11 RPS15 RPS15A RPS16 RPS17 RPS18 RPS2 RPS20 RPS21 RPS26 RPS27 RPS27A RPS27L RPS28 RPS3 RPS4X RPS6KB1 RPS6KB2 RPS6KL1 RPS7 RPSA RRAS RREB1 RRM2 RRP12 RRP8 RSKR RSRC2 RSRP1 RTF2 RTTN RUFY1 RUSC1 RUVBL2 RWDD2B S100A13 SAFB SAMD4A SAMD9L SAMHD1 SAP30BP SARM1 SART1 SASS6 SAT2 SBF1 SBNO2 SCAMP2 SCARB1 SCARB2 SCHIP1 SCLY SCN1B SCRIB SCYL1 SEC13 SEC14L1 SEC14L2 SEC24C SEC31B SELENOS SEPTIN5 SEPTIN7 SERAC1 SERHL2 SETD4 SETD5 SETD6 SETMAR SF1 SF3A2 SF3B1 SFI1 SFT2D1 SGCE SGK1 SGSM2 SGSM3 SH2D3A SH3BP2 SH3TC2 SHFL SHISA5 SHKBP1 SHMT2 SIDT2 SIGMAR1 SIPA1L1 SIRT2 SIRT6 SIRT7 SKIC2 SKIC3 SKIL SLAIN2 SLC10A3 SLC12A4 SLC16A3 SLC17A9 SLC25A1 SLC25A11 SLC25A3 SLC25A37 SLC25A39 SLC26A6 SLC27A1 SLC29A1 SLC2A11 SLC2A4RG SLC2A6 SLC33A1 SLC33A2 SLC35A5 SLC35B1 SLC35H1 SLC38A7 SLC39A9 SLC3A2 SLC41A3 SLC44A2 SLC4A2 SLC52A2 SLC5A6 SLC6A9 SLC75A1 SLU7 SMARCA1 SMARCB1 SMARCC2 SMARCD3 SMARCE1 SMC4 SMPD4 SMTN SMYD2 SNAP23 SNRNP25 SNRNP48 SNRPA1 SNRPE SNX16 SNX17 SNX21 SNX27 SORBS3 SPACA6 SPAG4 SPAG5 SPATA20 SPATA7 SPEG SPG7 SPHK1 SPIN3 SPINT2 SPOCD1 SPSB3 SPTAN1 SRA1 SREBF1 SREK1 SRP14 SRRM1 SRRM2 SRSF1 SRSF4 SRSF5 SRSF7 SSB SSBP4 SSH3 SSR2 SSR4 SSRP1 SSX2IP ST3GAL1 ST7L STARD3 STARD3NL STARD9 STAT2 STAT5B STAT6 STIL STING1 STK11 STK16 STK40 STMN1 STOML2 STRADA STRIP1 STRN4 STUB1 STX10 STX16 STX18 STX4 STXBP2 SUGP2 SUN1 SUN2 SUOX SUPT7L SYMPK SYNE1 SYNE2 SYVN1 SZT2 TAB3 TACO1 TAF15 TAF1C TAF1D TAF6 TAF9B TANC1 TAPBPL TARDBP TATDN1 TBC1D10A TBCA TBCE TBK1 TBL3 TCEA2 TCEAL4 TCF25 TCF3 TCF4 TCIRG1 TCOF1 TDG TECR TEDC2 TEPSIN TERF2 TFAP2A TFAP4 TFPI TGFB1I1 TGFBI THADA THAP7 THBS1 THOC1 THOC6 TIAL1 TIMCC TIMELESS TIMM17B TIMM21 TINAGL1 TINF2 TJAP1 TKFC TLCD3A TM4SF1 TM7SF2 TMC6 TMED9 TMEM106A TMEM107 TMEM116 TMEM120A TMEM138 TMEM141 TMEM147 TMEM150A TMEM161A TMEM175 TMEM191B TMEM191C TMEM208 TMEM218 TMEM222 TMEM234 TMEM25 TMEM259 TMEM33 TMEM52 TMEM80 TMEM94 TMEM98 TMTC4 TMUB2 TMX2 TNFAIP2 TNFRSF10B TNFRSF25 TNK1 TNRC6A TNS1 TNS2 TNS3 TONSL TOP3B TOPBP1 TOX4 TP53 TPCN1 TPM1 TPM2 TPM3 TPP1 TPR TPRN TRA2A TRABD TRAF4 TRAF5 TRAPPC11 TRAPPC2L TRAPPC6B TRIM16 TRIM22 TRIM27 TRIM28 TRIM33 TRIM41 TRIM66 TRIP10 TRIP6 TRMT1 TRMT112 TRMT13 TRMT2B TRMT6 TRNAU1AP TRPM4 TRPM7 TRPT1 TSC1 TSC2 TSEN2 TSEN34 TSEN54 TSLIG2 TSLIG3C TSPAN1 TSPAN17 TSPAN31 TSPAN4 TSPYL2 TTC12 TTC14 TTC19 TTC23 TTC3 TTC31 TTC5 TTC8 TTLL3 TUBA1A TUBB6 TUBGCP4 TUBGCP6 TXNRD2 U2AF1 U2AF1L4 UAP1L1 UBA5 UBA52 UBE2D3 UBE2Q1 UBE2T UBE2V1 UBL5 UBQLN1 UBR1 UBXN1 UBXN11 UBXN4 UBXN6 UCK1 UCKL1 UFD1 UHMK1 ULK3 UNC119 UNC45A UNC50 UQCRC1 URM1 UROD USE1 USF2 USP11 USP14 USP15 USP16 USP34 USP39 USP42 USP5 VAMP1 VARS1 VCP VDAC2 VIM VMA12 VPS13B VPS13D VPS16 VPS26C VPS28 VPS37A VPS51 VPS52 WAC WBP1 WDR11 WDR12 WDR19 WDR24 WDR45 WDR46 WDR55 WDR6 WDR62 WDR70 WDR73 WDR74 WDR83 WDR90 WDTC1 WHR1 WRAP53 WRAP73 WWP2 XAB2 XBP1 XPNPEP1 XPO1 XPOT XRCC1 YBX3 YDJC YIF1A YIF1B YIPF3 YJU2B YWHAB ZBTB17 ZBTB35 ZC3H11A ZC3H14 ZC3H18 ZCCHC8 ZDHHC4 ZDHHC5 ZFAND1 ZFAND2B ZFC3H1 ZFP69B ZFPL1 ZFYVE19 ZFYVE26 ZGPAT ZKSCAN1 ZMIZ2 ZMYM2 ZMYM3 ZMYM5 ZNF12 ZNF160 ZNF181 ZNF226 ZNF232 ZNF248 ZNF266 ZNF276 ZNF3 ZNF311 ZNF317 ZNF333 ZNF34 ZNF383 ZNF419 ZNF438 ZNF446 ZNF517 ZNF593 ZNF598 ZNF653 ZNF655 ZNF692 ZNF7 ZNF76 ZNF789 ZNG1A ZNG1F ZSCAN31 ZSWIM7 ZSWIM8 ZWINT ZYX
